Paper: PMC12752749 (part 1 of 3)
Gene lists read by software from the paper's tables and supplementary files (Rummagene). Names were converted to human gene symbols, whatever the organism studied; row order is not kept.

Column: mmc3.xlsx-ST2A-Unnamed_8
Genes (1042): DMRTA1 PIGS NOXO1 NLRP5 ZSCAN30 B3GNT4 LRRC23 MARCHF10 SIRT3 SFR1 GRIK2 TTLL9 THOP1 NRXN2 HHIP PAX6 DZIP3 AK7 CLHC1 KCNJ13 LRRTM4 NALCN GBA3 GFOD1 CFAP74 TMEM81 PEX11G TUB ME2 BRIP1 TRIB3 DNAH12 CFAP58 AADACL2 AMIGO2 ANGPTL7 SYNGAP1 SORL1 SPHKAP TUBAL3 CELF4 BARX1 NR0B2 UNC13C CRB1 CXCL11 SNAPIN IL17REL LYPD5 MECOM CEP41 ANKRD44 FGL1 THSD4 NHERF4 PRSS48 CALB1 SFRP5 HAPLN3 TCN1 LSMEM1 CCR8 ECEL1 STMN2 SIRPB2 RAG1 ADCY8 EARS2 ENDOD1 SLC26A9 POU2AF3 GPR155 GPR158 SLC14A1 BARHL2 MYEF2 LIPI DLGAP1 NXPH3 CDA ADGRB3 SPAG8 VIPAS39 ZDHHC1 GPRIN2 PAX3 SLC3A1 KCNQ4 SPAG16 KCNE4 SHOX2 FAM170A CPA6 SLCO4C1 SI CCK ASB2 DCX BCAR1 TLCD2 MROH2B SORCS1 IFT27 CSRNP3 EML6 LDLRAD1 FCMR ZBTB7C GPR119 ZPBP2 RRAGD DSCAM ITIH2 AP5S1 SCN7A VIL1 RIBC2 CPLANE2 CLEC7A ADCY1 AFG1L SLC26A5 DRC3 KCTD17 ATP2C2 IGFBP1 CFAP161 SNX32 CCDC89 CCDC60 TCTN3 GP2 WDR43 IGF2BP1 ZBTB16 DRC11 NR1I2 CTDSPL PPIL1 CLRN2 EPHA2 TEF SPTLC3 SPATS1 LKAAEAR1 VRK3 RASGRP3 PLCL2 DNALI1 USP27X ADAM7 RPUSD1 ENTHD1 RAX2 RASGEF1A ANKRA2 THAP6 CLVS2 KIFAP3 GRID2IP PROKR2 GRIA2 PROSER2 FER1L6 HHIPL2 ANO3 SLC24A4 PRKCG LRRTM1 FGFBP3 PLAT SP8 ADGRV1 PROP1 FAM3B SLC30A2 RGS9 PRSS54 HMX2 SLC35E4 KLF16 UCMA ZSWIM3 ZNF488 LONRF3 ACKR1 PJVK BMAL1 LHFPL1 RDH5 EFHB ZNF599 KLK7 LHX8 CCDC54 CFAP99 CA3 HNMT ATF3 ECRG4 RASL10A HOXA7 GLB1L CD70 SPAG6 SRBD1 TMC8 RNF212B PIRT DCLK3 MAPK15 GRXCR2 SPATS2L HFE ATOSA CIMAP1D FCHSD2 CAP2 KLHDC9 EPHA7 VWA3A RWDD2A MVK MYO7A DUSP8 MYO1A COLQ HS3ST5 PTGER4 CFAP100 CD38 CLEC2L SDR16C5 CD37 MCFD2 DCDC2B MBOAT4 C1QL2 NOVA2 BPI TMEM52 HEPACAM GABRA6 LMX1A OGDHL LCA5L TRAPPC9 PALM2AKAP2 ACACA OSTN GJA3 XXYLT1 SAMD4A GCA MYRIP DDI1 ATG10 POU3F3 CA6 CXXC4 CNTN3 AKR7A2 NR1H3 PHLDA1 FRZB FNDC11 TTC12 HCN1 DZIP1L SERTM2 GRIA3 CLIC5 IL1RAPL2 TTC8 TMT1B ULK4 TFAP2E CDHR1 NR1D1 ENPP3 FANK1 MBIP LRRC34 CCL17 GPR20 FOXP4 NPHP4 RD3 ACO1 CNGA1 CIBAR2 SP9 HOXA3 CTSL TRPA1 GFY DIRAS3 HBQ1 IL7R LRRC43 PAX7 GPC3 TMEM229A KIF1A STYXL1 GEMIN4 AP3B2 LRAT TP73 TFDP2 NKAIN3 DRC9 TPCN1 ADAMTS18 FAM162B UBA7 FOXG1 GRK1 SIX6 ODAM TMEM45B SLF1 RIMBP2 CHST3 LY9 LRRIQ4 RXRG FOXD1 PCDH10 NUCB1 QPCT PLIN4 TTC16 CA12 LEKR1 SNAP91 MNS1 TEX9 MORN3 DCC VSIG2 EFHC2 GJA10 EMILIN3 CYP8B1 BPIFA3 DLX2 OTOP2 STPG1 GAL3ST1 CCN5 GBX2 SLC3A2 EN1 DLEC1 TTC29 TERT CCDC175 LGI1 TSNAXIP1 SIX3 RPGRIP1L RHBG ADORA1 B3GALNT1 ERP27 NPY2R DGAT2L6 KNDC1 CHRM5 NME3 RFX3 SLITRK4 TCF21 INTU AHSG CFAP65 SCX FBXO47 DYNC2LI1 DHH WDR38 CAMKV CARF EFEMP1 TEKT3 ZKSCAN7 TEKT2 LAX1 CRY2 NEIL1 GALR2 CCL4 GPR3 CFAP251 FES ATF5 KCNS2 ENO4 EPN3 ACSBG2 DRC1 HCN4 PTPRQ UNC80 ATP6V0A4 SYT10 IDO2 PI15 DPEP2 CAPN5 CCDC190 KCNK10 IL17D RBKS NR5A2 CDH16 MGST1 HNF1B ANKRD66 SUSD5 DHRS9 CA1 ADH4 ROPN1L BDKRB2 DNAAF4 IGSF21 SFXN5 AGT PKD2L1 B3GNT6 UTS2B CFAP43 CPZ ATF7IP FBXO15 IL12A SIDT1 UGT8 SLAMF8 CFAP73 HCN3 HNF4G CSF3R TMEM74 CPEB1 KCNK7 FBXO25 KCNRG SLC6A17 PRR36 ZSCAN23 LDLRAD2 PLCH2 GRID1 AKAP3 MT3 HOXB6 COG4 PIK3C2G SLX4 ZNF248 KCNH8 TBCK MYBPH GABRB2 SNPH WNT7A LRRC27 MINDY4 DCST2 MTCL1 TAFA4 ALDOA HS3ST3B1 NKAIN2 RIPPLY1 TMEM107 INTS2 FCRLA SERPINB5 TCTN1 IGF2BP3 CA7 SEMA3E EPB41 KCNQ1 PSD2 L3HYPDH ASIC2 TNIK ATP2B3 ARHGAP4 CCDC146 ZMAT1 GPR37 SMOC1 TBC1D16 TCEANC2 FAM13C CLEC4F DRD2 PMP2 UPF3A STMND1 ARC RAB26 FANCD2OS CHEK1 ITPRID1 SNCA MUC15 KRT78 TMEM45A NPC1L1 IFT38 AKAP4 IFT140 TMEM212 GLIS3 DRC7 CYP24A1 RFX6 RALGPS2 HIGD1B AMELY GAP43 HPSE2 ADCY2 DOCK3 ANKRD55 NOXRED1 TAFA3 FOXC2 RASD1 LRFN2 HES7 LMX1B TMC1 ANO9 PDCL2 DNAJC5G ALKAL2 ARG1 NPBWR2 CNGA4 IFT81 EFHC1 KIAA1549L PACRG MFAP5 SLC39A12 LRRC36 CYTL1 GRIK3 DYNC2I1 OTOP1 PRKCQ DPYSL5 TBX19 ALKBH2 BEND4 SLITRK1 SPEF2 FOXL2 CYP17A1 TARBP1 COX19 TCF15 RGS8 LPAR2 DSC2 CETN3 ACOD1 FSBP CDH2 CACNG6 KRT40 NR4A1 KIAA2012 ABCC8 LCA5 SLC31A2 SLC9A3 FAM13A CCDC24 NDRG4 WDR90 DRP2 KRT25 PID1 CSMD1 CAPSL JAKMIP1 GPCPD1 FOSL1 SGCZ NDNF ADAM2 PTPN18 ZSCAN29 KLHL1 CADM3 AK8 GLOD5 CRYZL1 MAP2K6 GRB14 RAB36 A4GNT TAS1R1 COL6A6 ACSM5 MED24 ROS1 FRRS1L PRKAR2B EYA4 KCNK4 ERN2 SLC16A13 INKA2 CCL28 ADIG DEGS2 IFT122 WDR87 IL23A ALX1 LRRC74B FOCAD ZSWIM2 FOXD2 MS4A2 NAGS ADAM23 LRRC46 SERPINF2 PTX4 TAC4 SYT3 SLC24A1 FAM170B AIF1L ZNF484 GARNL3 ANKUB1 SLC29A4 SEC16B SLC35B2 MUSK TMEM202 AVPR2 MNX1 NEK11 CD274 APH1B OSBPL6 CAPN8 CCDC66 SLC4A8 HOXC4 MDH1B RYR2 PLPP2 APOM IKZF3 KLK10 RHPN1 ZIC2 RGSL1 PPP1R42 NCMAP ANKEF1 IYD RAB3B PNLIPRP1 DOK7 NRDE2 SLC35F1 HOXA1 NPAS2 COL11A2 SNTN CBLN2 SLITRK3 CDH7 RNF32 FHAD1 GIPR ASGR2 CADM2 PPIL6 GPRC6A STRA8 ANKS4B TDRD5 SLC47A2 MYCBPAP SLC2A10 FAM180A PDXP EEF1A2 KIF27 GRM6 XYLB CACNA1F MFHAS1 FGGY GPER1 IQUB NRTN RRAD CCT6B BAALC FOXD3 RSPH9 EBP KIF9 MPL IDH1 PLEKHG4 DUSP29 EFCAB5 MEOX2 SMIM18 GALR3 KRT4 PARPBP TRIM50 KCNC4 TBX6 SPACA4 MAB21L2 RBM44 TRMT2B ASB15 NUDT16 DPF1 CFAP44 ORAI1 SLC16A11 RSPH14 SCGB3A1 PHYHIP GAS2L2 WNT8A RUSC1 DNAH7 SREBF2 CCDC78 PCK1 KERA CD180 NSUN7 TOX3 ENTPD6 INA FEZF1 CD177 SSMEM1 DNAI1 DNAI2 TMC4 KCNJ14 GDA SFTPC PSAPL1 FAM187A CALR3 ANKRD24 NOX5 CHRNE SOWAHA DGKG NFIL3 FOXC1 FAM221B CEP126 TLR10 SEC14L5 SMIM17 UBXN11 SLC38A11 SUSD3 POFUT1 DRC2 LGR6 MGAT4D RASGRP1 IFT172 PRKN ZRANB3 ZNF711 CLSTN2 ATP13A5 SMKR1 IFT88 MKS1 TERB2 GCG NANOG SPATA17 ZC2HC1C WDR93 PEBP4 LRRIQ1 PPRC1 TSEN15 PNLIPRP2 MYT1 HDX CA10 KSR2 BTBD16 FADS6 TAFA1 PLA2G2A SP5 FLACC1 PIGV MAL COL9A3 CTBS DRC5 DNAH6 TRMT9B HEPACAM2 ATXN7L1 TOPAZ1 TMPRSS7 PPP1R14A TMEM17 ADGRG7 SULT2A1 COL28A1 SLC15A2 KATNB1 PRDM5 ADD1 SLC35D4 HKDC1 PARVA TUBGCP5 RAD9B ATOH7 IL5RA BEST2 GCKR STK11IP MACROD2 GABRG3 OTX2 BTG4 CFAP221 RIBC1 DOCK2 SORCS3 RHBDD3 ADTRP TSPAN19 GLYCTK TRIM40 MYCN SCN2B MAST1 CHRM2 LHX2 NSG2 MMP3 DQX1 GABRA1 DLK1 ZBBX KCNN1 SCNN1B INTS3 DNAAF1 PIH1D2 SFMBT1 TLR7 AQP6 DIPK1C KBTBD11 ZNF660 GOLM1 HPGDS CYP7A1 AGBL2 POLG2 PKIB CIMIP2B PRX PLAC8L1 NWD1 TIMP4 IQCH KCNMB4 TMEM240 PSD3 PLS1 HOXA2 FBXL13 RSPH4A ZNF510 CMTM8 CNP CDX4 PEX7 ANGPTL5 DSCAML1 TP53I3 TIGIT NKAPL PRKDC JMJD6 SLC25A34 DNAH1 SLC12A5 NRIP2 ZMYND10 RND1 PRSS53 CROCC2 CCDC87 PTPRN2 CCL8 KLHL32 CER1 KCTD4 NEK10 SAXO2 FAM50B NR1H4 DRC12 GJB7 CCDC71 LRRC71 KRCC1 ARHGAP33 TAT LUZP2 STK32C NMRK1 ACHE SOX10 CDH19 PLA2G2F GALNT15 FAM81B DLL3 MAS1 WDR49 CCDC33 MLNR WNK3 SYCP2L CALML5 CFAP263 LHFPL7 TMEM86A FRMPD2 TTC24 IQCB1 FMO4 CATSPER2 KCNQ3 DGKB NAV3 VMA22 SHISA3 PER2 FCSK CDH8 KIF26B NUDT12 LIPG RPE65 ECT2L NPTX2 CCDC170 PHYHD1 PDC FAM133A CRABP1 GAMT CYB5D2 DBP MPPE1 LY6H ZAN ABCD2 BDNF PENK NLRX1 STRC TIGD4 SV2C UNC5A MAP3K19 SKIDA1 CFP GABRG1 ATP4A BTBD17 RGS22 RGR PLPPR4 SPIDR SAXO1 B3GAT1 BBOF1 GFAP DNAI4 HPSE DNAJB13 CFAP77 CATSPERD CRYBA4 NIPAL4 FERMT1 PLD6 SLC5A5 SLC22A2 CAPRIN2 CD22 ZNF804B BACH2 TMC5 SLC24A5 SLC13A3 CLDN2 MYMK PKDCC RAD52 GRIK5 TNNI3 CCDC88C LRTM1 TBX22 TMEM236

Column: mmc3.xlsx-ST2A-Unnamed_12
Genes (1302): RIPPLY1 GALR2 CDHR1 ABCC4 POU5F1B MUC16 ITPRID1 SLC24A4 FAM170A GLIS3 NKAIN2 PHKG1 PLA2G2A ENDOD1 EFEMP1 CIMIP2B DCDC2B AKR7L TLCD2 ARHGAP4 GPRC6A GIPR CDH16 H3C10 RNASE3 MEOX2 CD37 TMEM187 OPRK1 SERPINA1 HCN4 ATP10A TMEM45B DNAH1 ZNF831 HHIP HOXA2 SLC29A4 ADAM2 CCDC54 ZNF804B SCGB3A1 C4orf50 FANCD2OS NIPAL4 PLA2G2F ALKAL2 MUSK RABL2A AGBL2 MGAT4D C14orf39 IFT27 VIL1 FNDC11 CIBAR2 ORAI1 B3GNT4 SPAG16 NHERF4 ABCB11 HNF4G FBXO47 NPPC HCN1 BMAL1 GRIK3 RHBDD3 PABPC1L2A CALCB TBCK NRIP3 TRAPPC9 GPR37 RGS8 CCDC74A TCF15 CCL17 KSR2 MAPK15 ZSCAN30 ZDHHC1 MCFD2 FBXL13 PRSS53 STPG1 TERB2 CFAP43 CRY2 IFT81 GEMIN4 SEMA3E KLHDC9 GPR155 IFITM10 SIDT1 LRRC27 CDX4 DRC9 MLNR FXYD6-FXYD2 CCNI2 RGSL1 ABCC8 GLOD5 WDR90 NR1D1 NAP1L2 NWD1 CD38 C2orf72 LCA5L SLC13A3 TMEM17 COG4 MYCN TARBP1 ECT2L GFAP AADACL2 PAX7 SHOX2 DIPK1C CER1 RASGRP1 HFE BDKRB2 SLC2A10 CYP7A1 DNAH12 ACSBG2 SLC19A1 SPAG8 SCART1 CA6 CHRNA7 PSD3 MINDY4 CROCC2 RWDD2A CSF3R CD180 ANKMY1 KCNQ1 GRID2IP KCNN4 TTLL9 ATP13A5 FAM181A LILRA6 CSRNP3 PLD6 CCDC116 SP8 GFY ZRANB3 C1QL2 GABRB2 PDCL2 FAM221B DZIP3 THOP1 RNF223 H2BC26 RXRG TCN1 CLIC5 FCRL1 LHX2 PLPPR4 OTOP2 MNS1 MTCL1 XYLB RAD52 PCK1 TMEM229A ACACB TMEM212 GOLM1 NLGN4Y NPBWR2 SYT10 INTS2 BBOF1 ANGPTL7 SUSD5 RASGEF1A SPATS2L ZMAT1 CA12 CIMAP1B CCL28 KCNMB4 KRT78 ADRA1A IL17D POTEA CD22 DRP2 CHEK1 UNC80 LRRC26 RGS9 LRRC43 C8orf34 ABCD2 SIRPB2 AIF1L IFT38 TRMT2B ANTXRL ZNF500 KCNH8 ZBTB7C ODAM MYO7A RD3 ARHGAP33 WNT7A ZSWIM2 DOK7 SCN2A C2orf80 GRM6 FCSK SLC22A2 DMRTB1 LSS LRFN2 KCNN1 GAP43 GPER1 ODAD2 SLC35D4 KLK7 IYD MS4A2 NDRG4 ZPBP2 IFT140 SNAPIN SLC35B2 UPF3A EPB41 HHIPL2 CCDC66 SFR1 ASB2 PRKCQ HS3ST5 IRAG2 DRC2 CCDC175 ANGPTL5 LRRIQ4 RSPH14 TMEM81 NR1H4 SLITRK1 ENPP3 CDA RPGRIP1L PLET1 TSPAN19 FAM24B CACNA1B OSTN SPAG6 PCDH10 TMC4 PTX4 TTLL8 CFAP206 ZDHHC11B PLP1 PPRC1 CLEC18C EPHA7 ARG1 C9orf85 FAM13A CIMAP2 GBA3 ADORA1 STK32C APEH LHFPL1 DNAAF8 C10orf105 CHRM2 OLFML1 NDNF CA3 TRIM50 SPADH DNAI4 GCKR ADH4 TRIB3 ALPI KLF16 TEX22 HOXA7 TMC1 RSPH4A CIMAP3 GABRR3 PRSS54 PEBP4 SLAMF8 ZC2HC1C NRDE2 BARHL2 GRID1 NR1I2 CFAP96 DNAAF11 KERA AK8 ACSM5 NR0B2 FOXL3 ZNF572 LHFPL7 SFTPC ADGRB3 SSMEM1 LRRC36 TMT1B KCNK7 SYNGAP1 ANO9 PRKAR2B MAS1 C11orf97 CAMP SLC12A5 TFAP2E SUPT20HL1 RASD1 KCNE4 LRRC55 DOCK2 SLC16A13 CDH7 MMP23B SAXO2 COBL SP9 LY6H TMEM86A B3GAT1 TCF21 NR1H3 PIPOX FGFBP3 NXPH3 SERTM2 SANBR GALR3 ZSWIM3 TDRD5 SAMD15 SLC6A17 MS4A14 IL7R ACOD1 CFAP251 NAT1 CCL15 CALML5 AMELY VSIG2 LGI1 ADTRP EDN3 RGR IL15RA IGLL5 NOXO1 SREBF2 GJA3 TTC29 PNLIPRP2 PFDN6 SLC3A2 NKAIN3 ULK4 SLC5A5 SLC34A3 NPHP4 TIGIT OGDHL TMEM74 EFHC1 NSUN7 MAP2K6 IQCH HCN3 LRRC34 CCDC71 CYP4F22 DNAJC5G NUDT11 PRDM5 MOGAT1 CIMIP2C MFAP5 DNAH2 BRIP1 SPHKAP ANKRD66 ADGRG7 CLEC4G TAFA3 CPA6 SIX6 SNORC NPAS2 PIGS CEP41 GDA DCC CCDC88C CYP17A1 SLC24A5 GALM GRK1 TNNI3 DGKB FAM86B1 LGR6 SLC14A1 KCNS2 TMPRSS7 FAM81B IDO2 CCN5 FLACC1 FEZF1 ZNG1F H2AC25 RUSC1 SFRP5 MARCHF10 CFAP58 TTC24 CPLANE2 CTDSPL NAV3 ASMT LRRC23 LEKR1 MPL PDXP CRB1 BCAR1 TIGD4 CAP2 SAMD4A KRTAP10-9 KCNJ10 DRC1 CCDC78 MFHAS1 PRX TOPAZ1 VWA3A LCN8 SLC3A1 PKD2L1 SPMIP6 PRKCG DHRS9 SLC16A11 TMPRSS11A CCDC170 ME2 EN1 TBX22 ZBBX AP5S1 NLRP5 SELE JAKMIP1 CNGA4 EFCAB6 PROP1 TTLL10 NRXN2 LRRC74B KCNQ4 TIMP4 CHAT PHF24 DHH PYY C7orf78 DZIP1L NEIL1 TSNAXIP1 COL6A5 DNAAF1 TBC1D16 CCDC60 EML6 RAD9B NMRK1 KIAA2012 AKAP3 HOXC4 RPE65 ZBTB16 CFAP74 NPY2R BARX1 CFAP99 TFDP2 THAP6 LIPI MAGEA2 MAB21L2 CLSTN2 CCDC190 ADCYAP1R1 PMP2 ROPN1B STRA8 LRRIQ1 GJB7 RIBC1 EXPH5 SNX32 KIF26B GCG PHLDA1 TOX3 CLEC4F PTH2R LCA5 IGSF21 USP27X BACH2 POU2AF3 CCDC33 PKDCC C4orf17 FADS6 NUCB1 CNTN3 OR3A1 DEFB119 GABRG3 FAM3B FRZB RSPH9 LDLRAD2 ASPHD1 EPN3 LAMA2 DGAT2L6 NPC1L1 KATNB1 LRRTM4 SCX RAX2 HPSE TLR10 DSC2 COX20 HIGD1B MYADM SLCO4C1 OPN1MW3 SLITRK4 PPP1R42 GLYCTK PCARE RPUSD1 CCL8 STMN2 ATOSA RBKS CFAP263 ZIC2 BRME1 NKAPL PRR36 C19orf85 CAPSL CBLN2 ENTHD1 FAM162B FRMPD2 SIX3 KCNQ3 WDR87 LMX1A DNAI7 GRIA3 PIRT TF ADAM7 TMEM45A DGKG AQP6 TMEM52 ATF5 C16orf96 IFT88 MDH1B TUBAL3 ATF7IP ROPN1L NR4A3 CCDC89 SLC9A3 DOCK3 CARF SLC35F1 TUBGCP5 SLC39A12 TMEM202 TEX9 STMND1 LRTM1 SLX4 LRRC9 MACIR ZNF502 NUDT16 PIGV AK9 TCTN3 RAB36 ZC3H11D ARC ANKEF1 DUSP29 CHI3L1 DLEC1 ERICH4 B3GALNT1 PARP15 ECRG4 SPATA17 KRTAP9-1 RFX3 PLS1 TFCP2 KRT25 SCNN1B WDR43 MYRF SPTLC3 ALX1 LIPG TEKT3 FAM216B SPACA4 SKIDA1 MYBPH CLEC2L CXCR1 TMEM14C CFAP95 DMRTA1 EYA4 FBXO15 KNDC1 FOCAD FCMR SPIDR CSTPP1 MBIP PLEKHG4 IGFBP1 SFMBT1 TMEM230 CADM3 FOXL2 CFP MOK FOXC1 TP53I3 GPC3 CYSLTR1 LRRTM1 CAMKV ZNF599 CNTNAP2 NLRX1 RNF212B RASGRP3 IGF2BP1 CRYZL1 AKAP14 ANO3 ORM1 SAXO1 FOXD1 DBP INA NME3 VMA22 LMNTD2 CETN3 RNF32 PTPN18 RBM44 DLL3 ADGRV1 CNGA1 IKZF3 CRYBA4 CAPN5 GPCPD1 BTG4 DPF1 SLC15A2 WDR93 DBH GLB1L2 NEK10 CAPRIN2 HS3ST3B1 NFIL3 HOXA1 TRMT9B GARNL3 DRC11 DRC7 ZNF660 PHYHIP ANKRD55 EFHB CALB1 BEND4 ZKSCAN7 KCNJ11 CYB561D2 PRSS48 BPIFA3 ERP27 C11orf86 SI DDI1 COX6B1 DPYSL5 PARVA SGCZ DYNC2LI1 ATP13A4 GRAMD2A B3GNT6 WNK3 SMIM35 PIK3C2G FAM133A PARPBP IFT122 ASB15 CHRM5 A4GNT NEK11 DRD2 MYO1A CATSPER2 DCLK3 TUB IFTAP PABPC5 TRPA1 KCTD17 C12orf75 SUSD3 POLG2 CHN1 GCA CHST3 AK7 DCST2 ANKRA2 MYRIP SULT2A1 CDH19 OSBPL6 IQUB OTX2 TMC5 PAX3 BAALC SNTN TNIK MECOM EFHC2 LRRC46 CLHC1 AFG1L SLC31A2 TBX19 MAP3K19 GABRG1 CHRNE CPZ ARMH1 ADAM23 PAX6 ZMYND10 ATP4A KRT40 SLC26A9 HPSE2 FES PSD2 UBXN11 KCNK4 HAPLN3 RIMBP2 BTBD17 DLK1 GTPBP6 KCNJ13 PI15 CHST6 HOXB9 FGGY POU3F1 NRIP2 REG1B INTU CYB5D2 TERT ANKRD9 STYXL1 L3HYPDH TLR6 HOXB6 ENTPD6 TMC8 PPIL6 MED24 GABRA6 GAMT UNC5A TTC16 FOXG1 VRK3 DNAH8 KBTBD11 HNMT TAFA1 PTGER4 CFAP107 PACRG LHX8 WFDC10A C10orf90 ZSCAN23 CDH8 STRC LSMEM1 COL6A6 SDR16C5 CYP24A1 TMEM240 SLC47A2 CLEC7A CCK BDNF CYP26B1 COL28A1 FGL1 CTBS ANKS4B SP5 KIAA1549L CFAP77 PXMP4 NUDT12 KRCC1 BTBD16 LIAT1 ACSM2A RASL10A PJVK UBA7 RHBG NR4A1 EFCAB5 MYMK FAM50B PER2 ALKBH2 TPCN1 ZNF484 HBQ1 AP3B2 CFAP299 CFAP65 HEPACAM TMEM107 CDH2 SERPINB5 HNF1B PER3 LRRC71 SULT1C4 ATF3 NRTN FANK1 ATG10 CACNG6 SV2C TMEM132B PLIN4 NOVA2 DCX GRXCR2 APH1B IL12A ACHE UGT8 TAT PRG3 DEGS2 RIBC2 KIF27 DRC5 PRR29 CELF4 PKIB MUC15 CADM2 MYEF2 NPTX2 SAXO3 DRC3 RND1 RRAGD GP2 SORCS1 FOXD3 NALCN SAXO4 LONRF3 ITIH2 SLC25A34 FAM187A PRKDC FSBP SRBD1 PIP SMIM17 DLGAP1 GRB14 C1orf141 UTS2B WDR49 PLAC8L1 FRRS1L FAU SYNE1 PPIL1 KCNC4 CCDC187 AK1 LKAAEAR1 CIMIP6 LUZP2 USH2A SYCP2L ATOH7 SOX10 PEAK3 NCMAP SNPH PHYHD1 NANOGP8 SFXN5 DNAI1 GNG2 FAM170B TCTN1 SPMAP1 GBX2 POU4F1 INTS3 TPSB2 CFAP141 C17orf107 TEF NNAT SLITRK3 SORCS3 AADAC MORN3 DYNC2I1 ANKRD44 OR6C68 ROS1 RAG1 FOSL1 ANP32E GRIA2 ACACA IGF2BP3 ZNF510 UCMA MOV10L1 PSAPL1 CFAP221 TEX44 DQX1 ASIC2 ADCY2 DNAAF4 SNAP91 LY9 CYP8B1 KCNJ14 MMP3 QPCT OTOP1 RTP5 BRINP1 FCRLA GAS2L2 FGF2 CALR3 WDR38 KIF1A L1TD1 ADCY8 CSMD1 PIH1D2 RRAD HOXA3 FHAD1 SHISA3 ANKUB1 PITX2 INKA2 MCTS1 EPHA2 TECTA CPT1A FOXP4 JMJD6 SMIM18 FBXO25 GPR20 FAM13C KCNK10 SOWAHA TAFA4 TBL1X DNAH3 AGT MYCBPAP IL5RA BEST2 PPP1R14A CFAP92 ADCY1 MVK CFAP73 DRC12 GPR119 IFT172 LPAR2 MKS1 DIRAS3 MNX1 DPEP2 APOC2 GPR3 ACKR1 FER1L6 GRIN1 CXXC4 IL31 MT3 EBP COX19 AVPR2 ALDOA SLC4A8 SMIM32 CYTL1 COL9A3 CATSPERD ATP2B3 AKAP4 EARS2 HDX CCT6B TRIM40 AHSG CEP126 GAL3ST1 DSCAML1 ATXN7L1 GABRA1 GFOD1 HEPACAM2 EMILIN3 COLQ SREBF1 ZNF711 WNT8A PRKN SCN2B CD70 CLRN2 FOXC2 ADAM32 LDLRAD1 GLB1L GLT1D1 FERMT1 WNT4 VIPAS39 VXN GRIK5 SPATS1 TMEM234 MACROD2 UNC13C ATP6V0A4 CA7 XXYLT1 NPB AMIGO2 ASGR2 ENO4 KDM4D CIMAP1D ERN2 MAST1 THSD4 LAX1 TP73 CTSL TSEN15 SEC16B KLHL1 ZNF721 ZSCAN29 NSG2 KIFAP3 NOXRED1 GSTT4 MPPE1 TLR8 H2AC20 EEF1A2 GPR143 HSD3B2 ZNF248 OR10AD1 HES7 BPI COL11A2 RYR2 KLK10 B4GALNT2 NAGS HKDC1 EPX PLCH2 PENK PDC CCDC87 DLX2 SORL1 APOM CMTM8 SLC22A6 GPR158 ANXA2R DNAI2 HPGDS PNLIPRP1 GJA10 HMX2 SLC38A11 SCN7A PMIS2 PLCL2 MBOAT4 C10orf67 STK11IP PEX11G SPATA31D1 CACNA1F PLPP2 SLC26A5 TMEM236 DNAJB13 SLC30A2 DNAH7 CCR8 CIMIP7 IL1RAPL2 NR5A2 ADIG TCEAL2 DSCAM GPR148 DUSP8 LYPD5 DNAH6 KCNRG C6orf15 TCEANC2 ZNF488 FOXD2 IL23A CLDN2 RALGPS2 SIRT3 POU2AF2 SMKR1 FCHSD2 GRIK2 CA1 CFAP100 RDH5 MAL SEC14L5 PTPRN2 MYT1 KIF9 TBX6 SLF1 C5orf58 FAM186A PROKR2 RFX6 ATP2C2 RHPN1 LRAT PROSER2 CA10 PID1 PEX7 C22orf31 MORN1 SERPINA6 SLC24A1 ECEL1 CFAP161 SLC35E4 SMOC1 CFAP44 CAPN8 FMO4 MROH2B TTC8 CCDC146 CD177 ADAMTS18 KRT4 POFUT1 SYT3 SNCA CXCL11 TEKT2 TAC4 LMX1B PTPRQ RGS22 ANHX CSN1S1 TTC12 TEKT4 PLAT IL17REL MGST1 TRO ANKRD24 CLVS2 GALNT15 CLIC1 ZAN RAB26 CD274 KLHL32 SPEF2 TAS1R1 ACO1 CRABP1 CATIP KCTD4 FAM180A RAB3B ZNF785 DNALI1 CCDC24 IQCB1

Column: mmc3.xlsx-ST2B-Unnamed_8
Genes (607): NDUFAF8 KIFC1 AGMAT IQCB1 BHLHE41 PLA2G2D PNPLA1 CELF5 CDC42EP5 FAM89A MICAL2 PTCHD1 ANPEP ADGRF4 SPATC1 MS4A7 PSAPL1 CRY2 ARHGAP10 TM4SF1 GNPTAB FNBP1 TMEM52B ZFAND4 NIPAL4 ST8SIA3 ZNF804A TUBB6 TLNRD1 RGS9 LARP6 NOX1 MICALL2 PIMREG PPFIA4 CDCA2 FAM50B CATSPER1 SDR9C7 CIART HPSE2 PENK KCTD10 XYLT1 GRM6 EFHD1 GSG1 MYMK MAFA CCDC38 TNNC1 LRRC10 MYOZ2 CPEB1 RALYL ADAM19 KCNA4 LHX9 SNRPF GCAT DMRTA2 CACHD1 PPM1K ALKAL1 DUSP5 SHE CCL4 GMPS NKAIN4 EME2 KLHDC7A AFAP1 CD14 PAQR9 LHPP CDS2 GAL3ST3 ZFPM2 SMARCD2 FIBIN HSPA1A PTX4 FHL2 DTNA CCL14 ANLN N4BP2 MYOCD QRFPR GRAP2 CRABP2 SH3TC2 ESCO1 ADGRG5 HES7 TRIM47 ADD1 CHRM2 TRUB1 LBX2 LIMS2 CKAP2 FMC1 ITGA2 IRAG1 BARX1 EPHX4 KCNMB1 RGS4 SULT2B1 GAS2 CSF3R KRT12 AGXT ANGEL1 FANCG DDIT4 YBX3 RPRML TMEM47 C1QL3 DIAPH3 CCL11 MDGA2 CDKN2A TEDDM1 INSM2 KIAA1755 IFNAR1 LRRC15 ITGB3 PER1 GVQW3 CHST8 SLC7A9 KCNK10 CDH6 ANKDD1B SETD3 ITGA8 TMC2 GRIN2C ANKFN1 PLEKHO1 NEFH CLEC4F HS3ST5 DLL3 VLDLR ITGA5 UPK3A SSMEM1 SLC2A6 OTOP2 LY6D TNFAIP6 GPA33 WDR38 C2CD4C LSMEM1 GPSM2 MKRN3 TSPAN2 SELENOV DHH ASB2 BACH2 PSME2 CHD5 IL22RA2 FCN2 ERFE B4GALT6 NMRK2 INMT CCDC78 CCDC166 CCL5 TMPRSS7 GJB7 SNRPG OSMR PTPN18 CYP7A1 FAM171A2 ISL1 TMEFF2 KPNA2 PRR11 MEGF6 NTNG2 PLCXD3 FRRS1L CNN1 CCDC42 IRX3 SHH TAGAP TGM5 FZD10 SSUH2 KHDRBS2 SLC15A3 ALOX5AP NDUFA11 BTBD16 SRGN SLIT2 TMEM265 AADACL4 THSD1 TEAD4 NSUN3 VSIG8 RCAN2 HOXB8 FAM124A PTPRH FGFBP1 TEFM PAK1 ZNF804B CHIT1 ALOX15B LDB3 PTPN9 PROP1 LNP1 GRM1 RAB9B MRI1 OBSCN ICA1L OSBPL6 ADAMTS17 RNF19B CDH2 SCRT2 NIPAL1 PLPPR4 GRPR TLR7 ATP6V1G3 RETN GYG1 HTR1F SPIN4 SACK1D SLITRK4 ECEL1 GPR33 NPAS2 PRKRA HHLA1 PROKR2 CEP250 PSME4 ATG10 TNFSF13B ACSL4 CLDN6 RACGAP1 GJC1 ART3 GABRG1 SAMD4A BAG2 CYP1A2 PFN4 ARHGEF2 OGT SLC6A1 DUSP9 CA1 OTOP1 IL1R2 MAMDC2 CPS1 SLC24A4 MT-CYB ZC2HC1C GPR3 UBA7 PRR16 TPD52L3 CDA POLH ZNF397 PTRH2 DGKG ATP12A STK32A ZNF385B LRTM2 CALY TRPC4 ZBTB7C BTN1A1 CD300LB ADM TNFRSF9 MGLL RAMP1 DCC ABRA GMNC DBP APOLD1 STXBP5L CCDC89 SERPINA11 TMEM252 NR0B2 ADCY4 ANGPTL4 AQP8 PDK1 SLC13A5 GRIA4 PHOX2B UNCX EMILIN3 NTN3 ICAM5 SLCO1C1 FANCD2OS PDZRN4 CST6 PROCR GLS2 MACROD2 APOB SCD STMND1 NFIL3 CNGA3 ANTXR2 GADD45B CCN2 CYB5D2 OGFOD2 LY6H ACOD1 TMEM240 PDE1B VSIG2 ZSCAN10 ADTRP SACS TTLL7 HCRTR1 ATP13A5 BMAL1 SEZ6L ADAMTS4 CD44 CABP7 C1QTNF6 ASB11 CLRN1 KLHL29 PRSS56 GDF10 PLD5 ST8SIA5 KLHL31 ARL2BP KCNRG GJA5 LDLRAD4 PLD6 ACTN2 MCM2 IGF2BP1 LRRTM2 SLC25A34 POLE NOXRED1 TEX101 CARMIL3 DRC11L LGI3 PANX1 FOXE3 UVSSA KLHL17 CA6 GRID2 SNX32 LHFPL4 PIK3C2B SLC7A3 SORCS1 MAB21L1 TACR3 LRAT NDRG1 COL19A1 ADORA1 TACR2 PTCHD4 NOX4 MCM4 ECM1 BMP15 SPTBN4 ZYX LYVE1 ICAM4 ISG20 NR5A1 ZFP42 SLC26A1 ATP6V0A4 HELT NDUFA2 LGR5 PRC1 VAX2 TM4SF20 DIPK1A VWCE BFSP2 MYBPC3 RBP7 BDNF FRAT1 CCNB1 CAV3 IP6K3 AP5S1 RETNLB GRID1 RAD54L2 ARID5B SLC45A2 PODNL1 WDR86 TMEM212 COX7A1 ARHGEF33 HCN4 HSPB3 SLC6A11 WNT5B SERPINE1 CYP24A1 KLK4 GRXCR2 HDX SPATA4 ITGA1 HS6ST2 PPP1R42 IMPG2 CCNB3 CHST2 CNTN5 CD27 NUTM1 KPNA7 MGAT5B RBM44 SYNGR4 GPR155 F13A1 CKS2 NKG7 CD180 IYD GSTA1 SLCO4A1 PCLO MYD88 ARX ANGPTL6 DNAJB4 SDR16C5 CXCL6 CCL1 TMEM74 CHST1 DUSP29 ATP8B1 SYT12 CALML5 RAB25 WDR43 IQANK1 WNT11 RHPN2 SERF2 FBXL22 PPP1R1B MAST1 ACKR2 RAB31 KCNG4 TRIM72 HEPACAM NPBWR2 LAT2 SLC6A7 KCNMA1 GPM6A KCNE5 LRRC32 CCL22 GRM7 SMLR1 RNF227 TRPC7 LRRC20 PRKN ANKDD1A SLC2A10 PNMA2 MYBPH MLKL ITGB1BP2 CLIC2 GPR87 NEXN SLC6A17 DISP3 CDH12 LTB4R SERPINF2 MYH15 ISG15 GRB7 SLC2A4RG SHISA3 RASL12 PRLHR NFXL1 HMGCLL1 SYCP2 WNT2 ADI1 SYT1 PLEKHH2 CDC42BPG PLAT AKAP6 XCL1 RTP1 S100A3 IL17A LRFN3 AVIL ADAD1 TTC39C IL19 LAMTOR4 LMOD1 LMNTD1 LOXL4 ARHGAP31 CIB3 LHX6 CCL21 MEOX1 EBF3 GRIK1 TAC1 CALHM5 UBE2D1 PRSS57 CNP TEKT2 VWC2L ADRA2C AOAH CHP2 CFL2 FOSL1 MCAM KBTBD12 OTOS HOXC8 IL22 RABGGTA STX5 IL12B TSTD1 CTSL MPND FREM1 NOX5 NR1D1 GDPD3 GLI2 ICAM1 HBM TMEM238 GHRH GEM DNAJC17 RCOR2 KCNMB3 GTF2A1L RHBDD3 GFPT2 NTRK1 FLACC1 NDUFS8

Column: mmc3.xlsx-ST2B-Unnamed_12
Genes (746): CKAP2 VWC2L SNRPG IL2RA NR5A1 SYNM KIFC1 KHDRBS2 SMIM24 JPH2 SAXO4 RBP7 WDR86 ATP13A5 N4BP2 KDR CIART SPATA4 TMEM132B CIST1 TMEM238 KCNG4 PCDH11X SLC13A5 VLDLR MYOCD LDLRAD4 SULT2B1 PDZRN4 PROKR2 TSPAN2 ADAM32 FABP6 RGS9 LRRC10 NCBP2L OBSCN ACSL4 TNFRSF9 ADRA2C RCAN2 ANLN C1QTNF6 TRPC7 LIMS2 ECEL1 SSUH2 HES7 TMC2 CLEC4F FOSL1 KCNT1 GMNC ASB2 MGAT5B COL19A1 PAQR9 MAB21L1 APOB ERVW-1 RNASE10 PRR16 FREM1 RBM44 CCDC38 RASL12 SYCP2 POLE GRIA4 VWCE GRXCR2 GDF10 PFN4 MUC16 IRX3 MGLL SLC25A34 SELE BFSP2 HS6ST2 EPHX4 FRRS1L GRID1 SYT15B SCGB1C2 PTCHD1 MYADM TNNC1 CYB5D2 SMLR1 PLEKHH2 DIAPH3 CD180 GPAT2 PLAT ABRA GCGR ZFAND4 MICAL2 SLC7A9 SREBF1 SLC28A1 PROP1 SLC6A17 THSD1 CHD5 LILRA6 CYP24A1 DUSP29 ACOD1 ITGB1BP2 NEFH TACC1 ARHGAP31 NAA38 DRC11L ANGPTL4 GPR87 MYH15 IL19 CA1 SMARCD2 TMEM235 ZSCAN10 BOLA2 CBY3 L1TD1 CCL11 CFAP96 TMEFF2 MPND MEGF6 CHIT1 PODNL1 GPSM2 PHOX2B CEP250 SYT12 ARID5B SETD3 ATP12A ERFE UPK3A LAMTOR4 NPAS2 COX7A1 GRIN2C ARHGEF33 FZD10 PAK1 FAM124A TRUB1 NPM2 NPB CD14 TAC1 DGAT2 TPD52L3 KCNMB3 TGM5 TMEM240 CD44 TMEM52B OTOP2 CSF3R FNBP1 NXPE2 UBA7 FRAT1 CSGALNACT1 EPAS1 ICAM5 PRSS57 TEX44 PRLHR PRSS56 ABCB1 ZC2HC1C ITGA1 CCNB3 OGFOD2 PTPN9 NR1I3 HOXC8 HSPA6 CLIC1 PSAPL1 HSPB3 FLACC1 CNTN5 CFL2 NOP16 GPA33 IFNAR1 OSBPL6 SLC26A1 SLCO1C1 P2RX1 FAM89A FHL2 TMEM252 BACH2 ART3 HHLA1 AMY2A TACR3 SORCS1 PLD6 BAG2 ARX CCN2 PPM1K EDN3 CCNB1 STAB2 UBE2D1 MCAM FXYD1 OR52D1 STOM WDR38 MAMDC2 BTC C12orf57 SYT1 ADGRG5 SLC15A3 CYP7A1 LRTM2 C2CD4C TMEM74 H2AJ BMAL1 SPMIP7 MKRN3 CHST8 CNGA3 CHST2 OTOS SPEG PPP1R1B CDH2 SLC2A6 ATP5MF BMP15 STXBP5L VAX2 RNF19B CABP7 AOAH SNX32 GRIK1 BDNF SH3TC2 WDR43 POLH GVQW3 FAM171A2 TLNRD1 ABCC4 GHRH CXCL6 FABP1 IL1R2 TM4SF1 ZNF397 PNMA2 FMN2 CLDN6 CTSL C12orf75 ST8SIA5 EOGT TRIM47 NFXL1 HMGCLL1 SCG2 CDKN2A CDH12 LRAT SDR9C7 GRID2 ADGRF4 GPM6A ADAD1 PGLYRP2 CCDC166 GJA5 DYNLT4 SLITRK4 KCTD10 GABRG1 MYD88 RETN GRM1 PCLO PRKN PTCHD4 SCD PLCXD1 SCNN1D TRIM77 LDB3 NR0B2 LARP6 CSTA FAM86B1 GPR3 KIAA1755 DISP3 PTPRH TACR2 HPS5 ADCY4 WFDC10A DMRTA2 GSTT4 NKAIN4 MICALL2 ZYX IRAG1 GRPR ANTXR2 MPHOSPH6 DUSP9 PLCXD3 LY6D KCNRG ZNF804B ATP5PD DIPK1A B4GALT6 KLHDC7A PRKRA GPR155 GLI2 LHX6 PENK ADAMTS4 KPNA2 PRSS41 PDK1 PIPOX CIMIP7 LGR5 NTN3 WNT2 PIK3C2B INSM2 GTF2A1L C1QL3 SSMEM1 GSG1 PROCR BARX1 ICA1L TAGAP CALY SLC7A8 MYOZ2 LRRC20 RAB9B RHPN2 ANGPTL6 NIPAL4 SH2D4A AQP8 NTNG2 SLC45A2 TUBB6 MCM2 PPP1R42 SPATC1 CATSPER1 KCNE5 CALHM5 WNT4 TSTD1 UPK2 FHL1 GPR33 KCNJ8 ITGA2 H2BK1 CELF5 MORN5 MS4A14 RTP1 XCL2 HPSE2 TRIM72 HOXB8 RAMP1 SLC6A7 GJB7 MRI1 PNPLA1 DCC TBC1D14 ADI1 VSIG8 PER1 HBM AVIL ADAMTS17 MYBPH PLP2 CCL21 TLR8 ARL2BP GDPD3 CRY2 NIPAL1 RNF227 AFAP1 CYBRD1 DTNA TNFAIP6 EFHD1 SLC2A10 C6orf15 PCDHB7 NALF1 RIMBP3 CDH6 IYD SHISA3 FANCD2OS TRPC4 NMRK2 TEX101 HCN4 KRT12 CYP1B1 CHRM2 CYP4F22 RALYL PIMREG LNP1 CD300LB ARHGEF2 LHX9 MRPL41 PRR11 DLL3 CCL22 LRRN4 FOXE3 DGKG ADORA1 GYG1 AGXT ATP8B1 CXorf66 HELT SHH FBXL22 F13A1 RETNLB FMC1 CDS2 SLC6A1 PLD5 IGF2BP1 ZNF709 KLK4 CGREF1 MICOS13 TBX15 PTX4 SACS PRG4 LOXL4 CHST1 TTLL7 PPFIA4 NT5C1B-RDH14 RACGAP1 CLIC2 ABCC9 ZNF519 GEM LINC02210-CRHR1 CCDC78 CPT1A KLHL31 LAMA2 DSPP MEOX1 SAMD4A XYLT1 SERPINB8 CALML5 PCDH15 STX5 SELENOV PLA2G2D RCOR2 SNRPF APOLD1 TM4SF20 SERPINE1 EMILIN3 LRRTM2 GNPTAB C16orf86 ATG10 ZFPM2 IQCB1 PSME2 DBP PRICKLE4 LBX2 LGI3 CCDC116 PSME4 CACHD1 GAS2 ICAM1 PANX1 PTPN18 CHP2 SPIN4 IL33 SEZ6L KCNK10 MEIG1 MYBPC3 GRB7 PGC LMNTD1 FCN1 PTRH2 MAGEA2 AADACL4 GADD45B IL22RA2 ECM1 BHLHE41 ACKR2 IL22 LSMEM1 ITGA5 GLS2 NEXN PDE1B PER3 CIB3 SRGN HS3ST5 C16orf96 LYVE1 CFAP97D1 DUSP5 RPLP1 NTRK1 TEDDM1 CASP4 CARMIL3 IP6K3 ANKDD1A NOX4 RAB31 SLC6A11 ANPEP DHH NR1D1 WNT11 AP5S1 ZNF385B ATP6V1G3 ALOX15B CD27 GJC1 NMB GAL3ST3 CDC42BPG H2AC25 LRRC32 HEPACAM C3orf80 CNN1 FGF2 CCL14 TNFSF13B GMPS MCM4 AGMAT KLHL29 TUBB3 CPS1 IMPG2 S100A9 ADTRP HSPA1A BTBD16 NUTM1 RABGGTA LRFN3 S100A3 CRABP2 REG1B PRC1 CCDC42 CES1 APEH STK32A HTR1F SYNGR4 LTB4R RP1L1 NSUN3 SLC2A4RG CDC42EP5 TMPRSS7 TEAD4 CST6 ANKFN1 CYP1A2 KBTBD12 ITGA8 ALOX5AP UVSSA RHBDD3 ASB11 SLCO4A1 PLEKHO1 ICAM4 DNAJC17 SPADH OSMR ACTN2 SACK1D ISG20 MAST1 ZBTB7C TEKT2 GCAT TMEM47 KLHL17 SLC7A3 RGS4 KCNMA1 DDIT4 ST8SIA3 ADAM19 ATP6V0A4 EME2 MDGA2 SCRT2 LY6H LHFPL4 IGSF23 PLPPR4 SLC24A4 ZFP42 SDR16C5 CA6 HDX TEFM ANGEL1 CAV3 MACROD2 CCDC89 MAFA UNCX MS4A7 ALKAL1 ISG15 FANCG EBF3 IL17A GLRX NFIL3 NPBWR2 GRM7 CDCA2 ZNF804A NKG7 GFPT2 CKS2 POU4F1 HOXD4 IQCJ-SCHIP1 FIBIN FCN2 NDUFA2 RAB25 PPDPF SPMIP6 RTL8B SHE LRRC15 KCNMB1 FAM50B VSIG2 CLEC19A RPL35A NOX1 YBX3 WNT5B ARHGAP10 BRINP1 MCEMP1 NPPC LHPP BTN1A1 SLC34A3 MT3 TTC39C CDA NDRG1 NOXRED1 RPRML GRAP2 QRFPR GRM6 KPNA7 DNAJB4 NDUFAF8 STMND1 TMEM212 ADM SLIT2 CLRN1 KCNA4 PTX3 SERPINA11 ANKDD1B HCRTR1 IL12B MYMK IQANK1 CXCR1 AKAP6 OTOP1 ESCO1 MLKL RAD54L2 ALPI SPTBN4 FGFBP1 LMOD1 ISL1 NDUFS8 TMEM265
